Paper: PMC8967759
Gene lists read by software from the paper's tables and supplementary files (Rummagene). Names were converted to human gene symbols, whatever the organism studied; row order is not kept.

Column: 132_2022_Article_4228.nxml--Segmentnerv
Caption: Anatomisch werden nur das Os okzipitale (C0), der Atlas (C**1**)C1C2C3C4C5C6C7C8Th1
Genes (6): C2, C3, C4A, C5, C6, C7
